Paper: PMC13140575
Gene lists read by software from the paper's tables and supplementary files (Rummagene). Names were converted to human gene symbols, whatever the organism studied; row order is not kept.

Column: JCMM-30-e71102-s004.xlsx-Table_S11-Unnamed_2
Genes (398): MRPL42 NME4 SLC25A37 SLC25A30 UQCC1 ECSIT GATM HIBADH TIMM44 NUDT9 ATAD3B GTPBP3 PDK2 PPA2 ETFDH ATP5MC3 BAK1 COX16 HIBCH ACAD9 NAXE TIMM10B TDRKH SFXN3 FECH MRPL19 PARK7 NIPSNAP2 CRAT FDX1 CRYZ SDHAF4 FASTKD4 ATP5MJ NARS2 ME3 NDUFAF4 MRPL54 TCAIM GATD3 MTRF1L COX19 ACOT11 IBA57 TRMT61B SIRT3 NAXD IMMT TOP1MT CISD1 BPHL SLC25A42 ABCD3 HADHB C8orf82 TRNT1 TSPO GHITM ATP5PO MRPL36 STYXL1 MGME1 TIMM17A TIMMDC1 ATP5F1C NDUFA11 GATB NDUFAF5 SLC25A34 SLC8B1 DNA2 METTL15 COX11 RTL10 CBR4 ETFRF1 HDHD3 SLC25A41 ADHFE1 OXLD1 TMEM143 GSTZ1 EPHX2 FOXRED1 ACO2 OGDH QDPR SERHL2 AKAP1 BCKDHA ABCB8 TUFM CPT2 NMNAT3 COX6C DMPK NAGS SDHC SLC25A27 RMDN1 TRAP1 EARS2 SIRT4 CHCHD2 MRS2 DNLZ ACSM1 NUDT8 COMTD1 SMIM8 MTG2 LRPPRC METTL4 GLYCTK GSTK1 NDUFA10 MRPL20 POLG SYNJ2BP ALDH3A2 PDF OCIAD1 PHYH RPUSD3 HIGD1A NSUN2 POLRMT MIMS2 BCL2L13 ALDH7A1 SQOR PGS1 ACADS MRPS7 ACOT2 NRDC NIT1 ALDH5A1 MRPL21 UCP2 LONP1 MTFR1 MRPL4 MFN2 MRPL9 COX14 ACAD11 MUL1 FPGS ECI2 LACTB CBR3 SPATA20 MAVS PDSS2 NDUFV3 ATPAF2 NDUFA12 TFAM PRELID3A ECHDC2 GLUD1 GLS PRODH ECHS1 UQCRC2 IMMP2L MRPL48 ECI1 COX6B2 SLC25A19 PRSS35 ACSM5 ACCS ABHD11 ACACB LAP3 SUPV3L1 SLC25A16 ADCK1 SLC25A1 COX6B1 MRPL35 MMUT ELAC2 RHOT1 NDUFV1 NT5M SDR39U1 NIT2 MRPL34 SLC25A44 HSDL2 ACOT13 LACTB2 BCAT2 MTHFS NDUFS8 PYURF ACP6 TK2 ATP5PB CLYBL ATP5F1D DCXR MFF GATC ACAD8 AKR7A2 TTC19 NDUFC1 CASP8 NIPSNAP1 CPS1 LIG3 CARS2 PDHB PRELID1 SUOX MRPL32 GCDH XPNPEP3 GTPBP10 IVD MECR SUCLG2 RTN4IP1 CPT1B NBR1 MRPL58 CMC1 PLD6 DNAJC15 SUCLA2 AIFM3 SCO1 TRIT1 ADCK2 PXMP2 LIPT1 ACSF3 MRPL30 AK2 ACSM4 ECHDC3 GRHPR COMT MCUR1 PLGRKT TSFM VDAC2 WARS2 ALDH6A1 PDHX MRPL18 ALDH9A1 SND1 NIPSNAP3A FASTKD1 FAHD1 NDUFC2 MSRB2 SLC25A13 PDK1 MMAA DELE1 GOT2 PNKD MPC2 NT5DC3 SIRT5 COX7A1 SFXN4 PCCB AMT SNAP29 HMGCS2 MRPL14 METAP1D THEM4 MFN1 HDHD5 LYRM9 OXNAD1 MRPL39 TOMM7 PRORP ALKBH1 FAM162A OGDHL HEMK1 COQ6 COQ5 NUDT2 ENDOG DGLUCY FASTKD3 NDUFB10 SPHKAP PTGR3 NDUFA7 GUF1 MRPS10 AMACR RPIA GPAT2 MRPS9 PRDX2 NDUFAF8 MTIF2 NUDT13 PNPO PITRM1 ACADVL PRDX5 ACADM D2HGDH CHPT1 SETD9 AKAP10 CYB5R3 NDUFAF1 SLC30A9 MRPL41 ACSF2 GLRX5 STX17 MTG1 SLC25A51 ETHE1 CLPP SARDH OAT MTO1 MTERF4 NNT TOMM70 SERAC1 TMEM65 SLC25A12 COA6 CCDC127 LARS2 PICK1 MRM2 PDSS1 ATP5MC2 FIS1 ACAT1 MGST3 UQCRH RARS2 YBEY SFXN2 COX4I2 GCAT ABAT HAGH COA8 CASP9 NDUFS5 ALDH2 COQ7 TIMM10 AK3 HTATIP2 LYRM2 CHCHD5 GLDC OXCT1 GFM1 DUS2 RBFA DCAKD QRSL1 MIPEP CPT1C RMND1 ALDH18A1 TOMM34 PDP1 MTIF3 SAMM50 CRLS1 TXNRD2 CAT FASTK AGPAT4 COX17 ATAD3A NUDT19 SPRYD4 NME6 MRPL51 ANGEL2 KYAT3 LYRM4 RFK
